Source: Rummagene, which extracts columns of genes from supplementary tables. Genes are given as human symbols even where the study used another organism, and not in the table's order.

Genes (45): ACRBP, CMTR2, TLCD3A, COQ8B, OBP2A, TBC1D4, ZGRF1, RABEP2, ANKRD2, GAS2L2, TIPIN, ADCY3, ADAM33, ARHGAP45, ADARB1, EIF6, PLXNB1, RIGI, MYBPC2, TRIM10, PRKD2, MYO3B, GP5, GHRHR, SLC17A5, TRIM41, TMEM266, HYDIN, DNAH11, SCGB1A1, CDNF, OBSCN, RLN3, SLC2A11, TMC2, MRM3, ABCC8, EXOC1, C8G, MYO7B, FAT2, CGAS, CABLES1, FIGN, SLC37A1
Column: NIHMS75137-supplement-Supplementary_table_1.xlsx-Sheet1-geneName
Caption: were used to identify the causal TBC1D4 loss-of-function variant1. We identified 46 such variants (**Supplementary Table 1**)

Paper: PMC5828106
